Paper: PMC10184353
Source: Rummagene, which extracts columns of genes from supplementary tables. Genes are given as human symbols even where the study used another organism, and not in the table's order.

Column: 13073_2023_1176_MOESM18_ESM.xlsx-Selected_Feat_Imp_Genes-Unnamed_1
Caption: highlighted genes with interesting roles and functions for each class, summarized in Additional file **18**  Additional file 18: Table S17. Genes selected based on feature importance
Genes (17): ADGRG7, ANKRD37, C6orf15, CES2, CLIC3, CLYBL, FCGBP, FGF20, FREM1, IGF2BP3, KLK10, KLK6, NELL2, NOTUM, PTK7, PTPRO, QPRT
